Paper: PMC10803757
Source: Rummagene, which extracts columns of genes from supplementary tables. Genes are given as human symbols even where the study used another organism, and not in the table's order.

Column: 41598_2024_52433_MOESM1_ESM.xlsx-diabetes-Gene_name
Genes (50): SLC6A9, ANKS3, SYNGR1, SLC9A1, KCNH6, UFM1, SLC1A5, LGALS3BP, MAN2A2, NRXN2, ADCY7, ABCG1, TRIO, USP22, ZNFX1, MAP4K2, ENPP4, ZNF710, DENND4B, SKI, TXNIP, FOXJ1, CHLSN, MYO5C, ZNF250, PFKFB3, PILRA, ATN1, FER1L5, TLR9, MGRN1, POLN, NHERF1, QTGAL, TNS2, MFAP4, MCF2L, PHGDH, NFIA, DHCR24, SREBF1, CPT1A, DENND3, CNP, METTL8, EP400, PNPO, TECPR1, AKAP1, KLF16

Column: 41598_2024_52433_MOESM1_ESM.xlsx-psychosis-Gene_name
Genes (49): L3MBTL1, COL25A1, ZNF212, LRRC75A, ZFHX3, BCAR1, HEG1, ZNF827, SFN, FAM193A, ANKRD11, QTGAL, GHRHR, EDC3, SLC6A12, SYNPO, ARL2, TRIM69, FBF1, ASH2L, P2RX1, PIP4K2A, DOCK1, TRPM5, FAM78B, KLHL40, SH3TC1, CACNA1C, ANTXR1, UCP2, SRGAP2, CHIT1, ANKRD6, TSKU, RASAL2, HBP1, PGF, NR1I2, MNMIP1, GABBR1, ITGB2, ASPRV1, FKBP5, TRAF1, SLC25A35, BIN2, RTN3, LTB, GRAMD2A

Column: 41598_2024_52433_MOESM1_ESM.xlsx-smoking_adulthood-Gene_name
Genes (8): RARA, SGIP1, SKI, AHRR, EDC3, CYTH4, HIVEP3, TRAF7

Column: 41598_2024_52433_MOESM1_ESM.xlsx-smoking_pregnancy-Gene_name
Genes (6): FRMD4A, MYO1G, CYP1A1, GFI1, CNTNAP2, AHRR
